Source: Rummagene, which extracts columns of genes from supplementary tables. Genes are given as human symbols even where the study used another organism, and not in the table's order.

Genes (1972): ATAD3C, MYPOP, FAM236C, MAPKAP1, PPP1R14A, SH3BGRL, TFPI, C22orf15, PPIAL4H, IRS4, PPP3CA, QTGAL, CT47A6, GAB3, TLDC2, SEPTIN3, CIMIP2A, ZNF726, PTPN3, RPA2, GRAMD4, MRPL54, UBE2E1, FOXA2, SLIRP, POLR2K, PCBD2, UQCC2, SETD9, SRMS, CA5B, MAML3, MT1G, CACNG6, RAB5IF, RAB6D, FATE1, PGP, MRLN, MED12, TRIM73, DAAM2, CCDC188, PTDSS2, ERAS, IRGC, EIF5AL1, ACP7, CELA3A, CKLF, BCS1L, UBXN8, KCNQ2, SH3BP1, RPS16, KRTAP12-3, COX7B, RBFA, OR10H5, TAF5, H2BC13, NCF4, KLC3, SNAPIN, WNT7B, CRYAA, GSC2, CT47A10, CXorf65, PPP1CC, LENG1, SARS1, C1QTNF9, STAM2, CPXM1, MCTS2, POTEE, KLK2, GGTLC2, RPS23, RBIS, FBXO9, SASH3, SCAMP1, SUMO4, CLDN14, SPTSSA, MED31, KALRN, AKAP17A, SULT1A1, EMC9, CGB8, H3C14, LSM7, LEPR, ATOX1, ZC3H12D, HMOX2, RPS11, GAB4, RPP40, RAB4B, PHYHD1, CXorf58, CISD3, SIK1, SPAG4, JAKMIP1, GHITM, NCAM2, TMEM31, ARHGAP40, REEP3, TEX13A, RAB33A, VSX1, NCBP1, RPEL1, MRPL32, TMEM258, ABHD1, TUSC3, MOGS, CT47A12, BHLHE22, CSNK2B, SEC62, RPS7, COX7B2, H2BC10, SAYSD1, GSC, ABRACL, SARAF, HS3ST3B1, ELF2, RPL28, RPL13A, C19orf84, IGFLR1, SNRPG, TSEN15, TMA16, CDC42EP5, GTF2F2, TBC1D3K, FKBP1C, MPP1, ATP5ME, FAM227A, NTAQ1, SPTLC3, SETSIP, CST1, POLR2I, TSPO, COX5A, TSPY9, SUSD1, RSPO4, CSTB, CGRRF1, PABPC1L, IGLL5, NUP62CL, MBLAC1, ARMCX2, RAC3, GPRIN1, MKRN2OS, ATP5PO, BMP8B, SKOR2, KLK12, COL15A1, SIRPA, POLR1F, INKA1, PECR, H1-10, LRRK1, CSF2RB, IL2RB, TMC4, CACNA1I, ITLN1, OLIG1, NOTCH2NLR, RPS25, ACTC1, HDAC10, RPL26, BDH2, ZNG1C, TUBA1A, ZNF432, LRRC3, POLR2F, LILRB1, PAQR8, GABRP, MAMDC4, TTC39B, NSUN6, TAF10, NXPH4, SLC9B1, COL6A3, KRT84, MAZ, EEF1E1, SOX2, DTNBP1, SALL1, P3R3URF-PIK3R3, AKR7A2, RAB12, RNF225, ZNG1F, RNF181, GSK3A, HMGCR, SGSM1, SH2D7, CT47A5, FYN, TXNL4A, PPIL6, KCNE5, TBC1D3B, C12orf56, SCIMP, OPN1MW3, FUT5, CATSPERZ, SLC17A9, SENP3, GREM2, DYNLT1, MFNG, LILRA2, STK16, GDF9, NKPD1, RASAL1, COX8A, CIAO2B, JAM2, SLC2A4, CFAP47, NMNAT3, NKX2-4, CDC26, PPIAL4A, SMG9, GAGE1, LYPLAL1, FGF18, RDH14, SHISA8, SLC25A5, CPEB3, GYPC, DPY19L1, SLC25A35, AP4S1, MYO1F, CT47C1, LGALS1, ATP5MF, TSPAN16, ZNF678, DMRTC1B, MPC1L, NEDD8-MDP1, PTRH2, SMYD2, NHSL2, ESX1, CCDC73, KMT5C, NEURL4, RPS24, EMD, RPS13, SLC16A9, DAB1, RNF145, OOSP4B, IGLL1, GPR160, ZFP92, ARL14EP, KRTAP10-1, RIPK1, LOC128706666, LIX1L, H2BC14, SURF2, FOXO3B, RPS4Y2, PRRG3, CSAG2, CORT, CREBL2, IL9R, ACTR3C, MATCAP2, KRABD1, EBPL, TGIF2LY, ATCAY, NDUFB2, GPLD1, PFDN5, ATPAF1, LGALS7B, ZCWPW2, ZNF154, CRYBB1, STXBP4, SPDYE3, TTC32, NDUFB6, FAM86B1, SSTR4, TP53TG3C, VPREB3, C11orf65, C1orf54, TCEA1, GRK4, PCSK1N, TRMO, ADAMTS10, MT1M, EGR1, LYG2, CAMTA1, NDUFA2, ANKRD34A, NKAIN4, NUCKS1, MICOS13, CLEC18C, TSPY8, UQCRQ, LKAAEAR1, TXN, IL12RB1, TESC, PNMA8B, KCNMB4, STKLD1, MAP4K1, TBC1D3F, CFDP1, OAZ3, ZNF593OS, KCNC3, CDK14, SEPTIN6, PARP2, PRRT2, GAGE12H, FCAR, MAP2K6, FXYD1, SPATA17, CTAG1A, SERF1B, MRPS28, H2AB1, GAGE12J, ADA2, C5orf58, CWF19L2, ERBB2, C19orf73, PPIH, PSMB6, PDZD4, PSMB10, THBS1, RWDD3, AKT3, TUBA3E, AP1M2, KRTAP10-4, ENO3, H2AZ2, SMARCD1, TBX1, PTBP2, GOLPH3, NDUFB10, COPG2, COX7A2, DGKH, ACYP1, MFAP5, H2BC17, MAP4K3, SCRT2, SSTR2, SPANXA1, SNRPD2, VCF2, PHPT1, CHST5, ETV4, CEACAM5, MPST, CTU1, SBK2, PTRHD1, C20orf203, GPR50, MIMS2, NRGN, MGST2, TP53TG5, SYT15B, GTF2IRD2, HNRNPA1L2, PDCL2, HNF1A, CAPNS1, ARX, PLA2G3, R3HDML, NDUFS4, B3GNT9, TSC22D3, ABCA8, MIS18A, ETV1, SMDT1, UBE2T, RPS18, ATP5F1B, SAT1, BGN, RIMS2, CDH7, IFTAP, HENMT1, RPS21, DLG4, CMTM7, PRELID3B, CIDEB, ANKRD45, CXCR3, PDCD6, GATA1, UPK3A, FANCD2OS, PGLYRP2, ANP32D, FOXD3, CCDC200, CCNE2, KRTAP10-3, SMIM11, MACROD2, DPRX, SLC27A5, ZNF334, PRAM1, BBS7, DYNLL2, ATP5MG, GPR180, ATP5PF, RASD2, ZNRD2, GPATCH11, PET100, COX4I1, SRRD, COX7A1, TATDN1, PIGM, SAMD10, LRRC4B, GJB1, RPS27, YIPF7, UQCR11, CAMLG, FAM246A, GPR173, IL40, ATP1B1, CYTH4, DKKL1, GNG10, POLE4, LSM8, TUBB2A, CDIN1, CNN1, ENOX2, APRT, APCDD1L, FXYD7, ZNF439, CENPVL3, CIDEC, FAM229B, RPL10L, CT47A3, ASB14, MAGEB17, LSM14B, RARS2, PCP2, PNCK, RPL41, PUSL1, DISP2, TMEM216, MTX1, KCNE1, ETV3L, TMEM120A, UTF1, HELZ2, CCN5, FNDC3A, ANKRD16, EDARADD, GNG14, ELOC, MAMSTR, C6orf62, ERLEC1, KRTAP10-6, H1-3, PPP1R42, RGN, LIM2, OSM, DENND6B, RPS17, EMILIN3, KTI12, FANCB, H2AC12, HCN2, RAI2, ICA1L, ZXDB, TFF3, MRPL17, ARHGAP4, NANOS1, GTF2H2C, DNAJC25-GNG10, TMEM101, CLUL1, FGF23, HS6ST2, NAA38, APOC2, PRPF19, CARMIL1, RTN4R, ABCA5, ABHD12B, HCAR1, MTCP1, FHL1, ZRSR2, CDA, PIGP, ZNF277, SPRED1, COQ3, KRTAP12-4, SPIB, FAM110D, OR1I1, IGFBP2, GALR3, PIWIL3, NOG, SETD6, ZCCHC2, LOC102723553, GNRH2, SNAP29, CTRL, ZNF221, CENPVL1, UNC50, KANTR, SMIM13, RANGRF, KLK4, ATP1A3, CT47A4, TSACC, COXFA4, POMP, CEBPE, FAM246B, KRTAP10-10, AMELY, NXF3, CNFN, CBX7, MAMLD1, SWT1, RPL36A, COX20, CKS2, CT47A1, CHST11, TMBIM4, TTC9B, CLDN5, TMEM59L, ANGPTL8, IFT27, ZBTB7A, PMEL, CIAO2A, GAGE2A, NR0B2, NOTUM, NGDN, RSPH9, NLGN3, ATP7A, MYOCOS, ETV2, CLIC1, SPIN2A, UST, DRICH1, C1orf52, PCDH10, LXN, RPL21, DMAC1, PCSK2, H2AC14, PTGR3, RPA4, ISM1, PRR22, C19orf33, B4GALT6, SMAP1, CDH22, PCDHB6, APIP, TPGS1, CD79A, SMIM20, OST4, CLDN2, C1QL4, NR0B1, CENPVL2, COMMD6, UBL5, URGCP-MRPS24, NKAIN3, SRP19, SHISA7, U2AF1L4, RPL38, HOXC9, DYNLL1, MECOM, ERCC8, TCEAL2, CRLF2, ATP5F1E, LMTK3, KLK15, ZNF479, MTFR1, TMA7B, RASGEF1B, PIERCE2, OPRM1, AVP, PARVB, MRPL15, PEX11G, TRMT6, TRIM72, TIMM8B, TBX2, ZCCHC9, NSMCE3, SLC27A3, TNS2, EEF1AKMT1, NDN, GNG13, ADAM33, ENY2, IL3RA, PDGFB, RABIF, KLHL3, TP53TG3F, TMEM187, GABPA, S100P, HTR2C, CAMK2N2, GOLGA6L9, CHMP4A, NDUFA3, CMC2, RDH5, SUB1, RNF215, TMEM121B, NUDT1, MORC4, FSD1, PPIAL4E, BCAS4, IGF2, SYN1, SYVN1, KCNA7, CFAP20DC, NXNL1, DPPA5, HES1, LTB4R2, TRAPPC2B, PLAUR, PPIL3, TMEM54, ZBP1, ELOB, NKX2-2, TREH, COX6A1, KCNG2, MYL11, SMIM19, UBALD2, KLK8, DNAJC9, GABRA3, NMB, ENTPD5, S100A10, ACOT13, COPS5, BAZ2B, EIF3K, PTK6, TMEM238, ZSWIM9, H3-5, NCOA7, LRFN3, DALRD3, OPN1MW2, VPREB1, VSTM2L, LHFPL7, POTEM, KLHDC7B, CAMK1, UMODL1, ARSL, BHLHE23, LOC102724652, DMRTC1, ZBTB20, DNAJB2, TMEM160, APOA2, GP1BB, SEPTIN5, SEC14L5, CFAP57, CHODL, PIH1D2, C12orf60, IGSF1, HDDC3, SPATA22, NAGS, RBBP8NL, FMC1, KLK9, LCTL, P2RX6, NSA2, CSNK2A3, LILRA6, MT1H, NPIPA8, FPGT-TNNI3K, WBP2NL, DDX1, AMY2B, ESD, MRPL52, RAB6C, IL2RG, FUT2, RBX1, C1orf162, LMNTD1, CISD1, HSH2D, SCML1, OPN1LW, LYST, ZDHHC4, STYX, OMA1, MAGED4B, TMEM239, BCL6, PTGIS, NPM3, LOC128125814, CLDND2, ABRAXAS1, KRT6B, LOC128706665, SHANK1, LIMS4, ZIC5, RAB27A, CCDC194, PANK2, CFP, TMEM141, FAM209B, ZNF175, SDHAF4, ARL8A, RFESD, SULT1A2, MS4A4E, MRPS14, IRF2BP1, DNAJC15, DTWD2, RPL37A, GALNT1, PSORS1C1, BAHCC1, TCEA2, MRPS21, DMC1, AIFM3, TRIR, PMEPA1, FTHL17, RPL39, SF3B5, OPRL1, SYCE2, EMP2, TOMM20L, KIN, CEP112, RAB4A, ECI1, FGF22, PNMA3, KRTAP10-11, PLEKHH1, GMPR2, RGS10, ATG4D, ADRA1D, CYP20A1, H2AP, FOXO6, PEAK3, CYP2J2, PINLYP, SCARF2, PILRA, HSFX3, FAM81A, CTSH, ABHD17A, ALG5, SATL1, JAGN1, FOLR3, CRYBB2, ACP4, EIF2S3B, SERPINB8, UFC1, RPS28, NME7, FRY, PNMA6F, RGPD3, RBMS2, E2F5, ESAM, PABPC3, OTUD7A, KIF27, ARMCX6, DPPA2, DSE, DEMA1, CT47A8, AZU1, KLHL27, SPN, RPL37, RPA3, DIO3, UBASH3A, ZNF385C, MDP1, CD70, C5orf63, IMMP2L, STARD8, KRTAP10-8, MRPS18A, NYX, SIGLEC15, ZNF688, CERK, SWSAP1, ZNF816-ZNF321P, ATP2B3, PWWP4, REX1BD, KRABD2, TUBB2B, FNDC11, CLDN11, KRTAP10-12, C1orf122, RPS15, GOSR1, USP27X, MIOX, RIMBP3C, PARVG, ATP5MGL, RBPMS, UQCC6, NFAM1, SNX32, EIF3F, MRPL55, NDUFC1, SSB, ANO8, PSMD7, TOMM5, FBXO27, KLHL34, GAGE12F, AIP, GPHA2, LCP1, NPIPA5, KCNN1, GDPGP1, C15orf61, SLA2, NEUROD2, PTGIR, LSM3, NDUFAF2, LSP1, GAGE12G, ZNF830, HLA-G, SHOX, C19orf81, MAPK11, TEX13B, PPP1R2B, POLR2L, TMEM220, LGI4, ANKAR, MT1E, RAB3GAP2, NOP10, SAR1B, MT1X, CALM2, PPP3CB, SNPH, MKKS, SMIM10L1, PTTG2, DCAF8L2, SREK1IP1, NQO2, RBM45, COL4A6, RHOT1, CHCHD7, SFRP1, CDNF, ZNF597, SYCE3, UCK2, C22orf23, CD33, RIBC1, LGALS7, PAFAH1B3, AXIN1, AVPR2, H4C9, CT47A2, MMP11, SPATA1, DCAF12L1, SH3BGR, KRTAP10-5, AKR7A3, HEPN1, CENPQ, CHRNB2, MTLN, CTAG1B, S100A14, H4C11, MAGOHB, TMEM140, KLHL6, C1orf56, TCTA, NUDT5, LRRC74B, GTF2H5, METTL22, RPL31, RAG2, PAQR5, ZC3H8, HMGCS1, PLP1, GLRX2, KRTAP10-7, SLITRK2, EXOSC8, KGD4, MRPL13, KLF15, SPNS3, CCDC122, GDF1, IL6ST, SAXO3, SMIM47, PRMT8, TMEM60, COA6, TGM6, SYT15, REPS2, FAU, H2AB2, POLR2J, AASDH, NUDT6, MT1HL1, PSMB4, SEC11C, ALPI, NOBOX, CLEC11A, SYPL1, S100A1, H2BC5, SCUBE1, SERF1A, GBX1, RPL5, TMEM126A, CD99L2, H3C15, IFT25, CRYBA4, H2AC20, LYPD4, MYH7B, PRPS1L1, BRSK1, ASMT, IFITM3, MRPL40, LILRB3, FNTA, TP53TG3E, PTH2, H2BC18, LGALS2, HNRNPUL2, ERFL, TGDS, CIMAP1B, GAGE12E, SPAG16, KATNA1, TGIF2-RAB5IF, NPIPA2, TMEM35B, CHURC1, RPL23, NOTCH2NLB, COX7C, CHRNA4, SOAT2, COPRS, SENP7, GATA5, LRRC75B, TGIF2LX, SRPX2, CYP2D6, CCT8, PCDH11Y, FASTKD5, LYLDT1, NIFK, CEACAM19, GRIA3, ADAMTS4, ADCY6, GTF2H2, NDST2, SYNE4, SLC25A6, MYL6B, NPIPB8, TXNDC17, RPL34, DERL3, THOC7, KRTCAP3, ANKRD60, SPRY2, KDELR3, REP15, TMA7, TEX28, ZNF546, EVA1C, DNLZ, RHCE, GRIK5, IL17D, EDDM13, FDXACB1, FOXP3, DUSP29, PPP2R5D, NDUFS8, CLDN22, RUFY3, SMIM10L2B, SLC30A9, B3GNT8, TCFL5, GGT5, PAQR7, COCH, APOBEC3A, SIGLEC11, SMIM26, BICRAL, CD209, GGT1, PLAC8, ZNF860, ANAPC10, SLC2A4RG, PXYLP1, RS1, RMI1, OXR1, NTSR1, CCDC61, GAS2, PHOX2B, WSB2, IFT80, TSPY4, HMX3, YOD1, CGB3, TM4SF5, PTGDR2, MCMDC2, APOM, TMEM145, FOXS1, H4C12, NLRP2B, KAT8, NDUFB8, PNMA6A, NDUFA13, OGFR, GAGE12D, H2BC4, HYPK, CUEDC2, MISFA, DCAF12L2, TNFSF13B, PIN4, KHDRBS3, SYN2, TMEM256, LHFPL3, SPANXB1, METRN, PEX39, MSMB, POTEJ, GZMM, SELENOT, GPR119, APOC1, ARHGAP33, MSX1, TSSK2, RRAGC, ARHGEF38, GNG5, MRPL41, MRPS24, PPIAL4G, UQCRFS1, ZFAND2B, WFDC3, MGST1, ACAP1, CTSZ, RTP2, HSD17B14, CHRNB3, APOL2, ZSCAN1, MEX3C, ZNF628, TEX30, KLK1, GP6, GGN, SEMA3E, CDK8, EML5, ZNF674, ZNF233, CATIP, H3C12, CACNG7, SSC5D, KDM1B, ABCC2, CARD19, TM2D3, NPIPA3, UBE2L5, CRYBB3, CT47B1, LYSET, SCO2, NDUFB3, CHURC1-FNTB, KLK14, RPS29, CT47A7, PGAM4, B3GAT2, SPINK5, BIRC7, GCNT1, TBL1Y, BPIFB3, PAX1, GDF5, MAGEA8, NRIP1, SLC25A53, C19orf85, FGF12, TMPRSS5, SSH2, KLK6, TEKT4, ASPDH, RINL, MAP3K1, CT47A9, THUMPD2, RPL19, PPDPF, MCTS1, PRR36, ZNF333, RTL6, GAL3ST1, LSM5, P2RY4, SMIM8, RPAIN, TSLIG1, ID4, PAN2, FBXW10B, RPS8, FABP5, OLIG2, KBTBD8, SF3A2, IFT74, TCEANC, KCNJ15, H2BK1, DGKG, MAP3K10, SOX3, KCNH6, ARHGAP6, C16orf54, AQP6, TMEM191B, PRDM13, CYB5R2, GAN, GKAP1, H2BC12, NUDT16L1, PNPLA5, CKM, EPHX1, TIMM10, LAMTOR3, POLR2H, LANCL2, SYCN, SOX10, PNRC1, KRTAP10-2, KASH5, MAGED4, TRPC3, OLFM2, UQCRB, DGUOK, ZNF280D, CT47A11, PKD2L2, ARL10, COMMD3, PEX5, SLC32A1, TMPRSS6, H4C3, MYBPC2, KIF4B, POTEI, PLAC1, FAM236A, RENBP, H2AC16, SMIM45, RPL35A, RABL3, KRTAP12-2, FOXC2, NBDY, ASAH2B, SNRPF, DPH6, MAP3K15, CLEC2D, FUNDC2, LOC122526780, ZNF185, TGFB1, MFAP4, FAM221A, TZMP1, ERN2, ZNF784, MYB, NPIPB9, NT5M, JUND, POLR2C, MRPL36, ZNF48, TTC16, INIP, TBCA, WDR86, SOWAHD, INMT, GAPDHS, IL17C, EVX2, H2BW1, H2BC6, DNAJB7, TMPRSS4, DEFB124, IL17REL, BPIFB2, PAAF1, GOLGA6L4, NAA30, SPEF1, LIMS3, TNFRSF6B, RING1, WASHC3, RIPPLY1, SACK1C, ZNF471, NTN5, GAGE12B, WTAP, LILRA4, CC2D2B, SSX7, RPS6KA3, AK5, CACNA1A, FMO1, UQCRHL, ATG10, AAMDC, NDUFA1, KRTAP23-1, ZNF491, AR, NPBWR2, CDK20, SANBR, H2AC8, PAGR1, UBE2V2, TP53INP1, MAGEE1, NIPSNAP3A, BOLA3, ZNF579, H2AC15, ACRBP, C9orf40, GRAPL, FXYD4, SEC61B, CEP295NL, CAMSAP3, TTLL8, MCHR1, PRRG2, C5AR1, TYMP, LRP12, TMSB4Y, KPNA4, FIS1, NPIPA7, COL20A1, CD7, MPPED1, DACT3, LILRB5, MRPL16, SLC35G3, RPL8, ARVCF, CDH4, NDUFS5, HORMAD2, TMEM191C, RPS19, OCSTAMP, ERH, CLTCL1, NT5C3A, NENF, LSM6, PHOX2A, MRPL11, H3C13, HOXB13, YPEL4, OVOL3, P2RY8, MICOS10, DUSP15, PEA15, TRIM7, HAGH, MIXL1, TF, CEBPB, SLC35G6, SNRPD1, RAB40AL, NBPF14, CD74, GJA1, AMH, DHFR2, DPM3, HSPE1, L1CAM, SFT2D1, SGPP1, UQCRH, SLC66A3, C20orf204, JKAMP, TMUB1, EOLA1, PIP4K2A, GXYLT2, MZT2B, FRMPD3, RNF5, APOL1, NPTXR, TGFB2, STMP1, SLC35A1, COX5B, KCNJ4, WDR38, C20orf144, EEF1A2, HNRNPA1L3, CCDC178, MRPS27, PPIAL4F, TMSB15B, CFAP53, PITPNC1, CA4, MLC1, TENT2, MN1, FMR1, MT1A, ZC3H11B, MCCD1, ATP5MK, FBXO48, TMEM44, NR1I3, GFY, FAM227B, LIN37, PAPOLA, HPCA, NTAN1, CEACAM3, KRTAP10-9, NANOGP8, ZNF763, RPLP2, DNAL4, GAGE10, DNAJC19, TSPY3, FAM78B, SYP, POP5, CELF5, BAIAP2L2, MT2A, PPP3R1, DAPK2, TIMM8A, CXCL14, GLUD2, TSTD1, ARMC10, DEFB123, TNFRSF1B, EFCAB11, H2AC17, FGF2, HSFX1, LAMTOR2, ZNF99, CFAP95, CYP2F1, CCL23, HNRNPAB, SPAG17, ELFN2, ROMO1, PHF5A, LOXL3, SHANK3, FMO5, LRRN4, GEMIN8, CST3, HSD17B6, FANK1, H3C11, TMEM8B, OPN1MW, UQCR10, GGTLC1, HSPB6, CHCHD10, PCYT1B, ZMAT5, RCOR2, ODAD3, ZFAND3, LARP6, RABL2A, GPC4, PLA2G10, TAB3, KRTAP12-1, TSPY1, CDK19, TTLL9, SRI, IL10RB, ODAD1, ERVV-1, SOD1, TMEM74B, C9orf43, GNAZ, DUT, RPL27, VENTX, XAGE3, LOC102724200, S100A16, TRABD2A, RPL36A-HNRNPH2, GFRA4, CNIH4, PODNL1, FBXL19, YBX2, NUDT11, NDUFA12, MRPS18C, EVI5L, GRK3, ATP5MJ, MAP1LC3B2, RIMOC1, BOLA2, H2AC13, TEN1, CFAP68, NACA2, RPL36, PDXP, RPL30, FOXA3, ASAP2, DOCK11, SPINK2, TMEM167B, OR7C1, IQCK, RTL8B, LGALS4, MT1F, DNASE1L1, PSMB3, SNRNP70, H2AB3, ZNF575, NHLRC3, NAPSA, PPP1R27, SLC1A2, MIF, HSFX2, APOC4, CITED1, EMID1, KIF24, SPATA6L, LAMP1, COX14, SP100, OR4D1, CREB3, TOPBP1, TMEM106A, NOTCH2NLC, MLLT3, ZNF547, PPP2R3B, GFI1, RIMBP3, TEKTIP1, GFI1B, H2BC12L, PSMD3, CEACAM8, SSBP2, LYSMD1, TYROBP, MED26, RPL36AL, ASIP, TIAL1, PRUNE2, NOPCHAP1, THAP5, FGGY, TMEM186, MT3, MGAT4B, SNURF, SCNN1A, SYT5, GCM1, ITPA, ALG1L2, ZNF354C, HEPACAM, TRIM39-RPP21, CSNK1A1L, ZCRB1, KRTCAP2, SRGAP2C, RPL18, SDAD1, APLN, GTF2IRD2B, COX6C, NTNG1, TFF1, TBC1D3, RPL35, BCLAF3, DNALI1, NRTN, EFNA4-EFNA3, TOMM7, PIGH, ASAH2, MB, ARHGAP18, SLC1A6, NDUFA11, TRPT1, GAGE13, CRYZL1, HRH3, PODN, ASB12, NKX3-2, RAB23, AVEN, RBMX2, TTLL10, WAS, RSBN1, APOH, SLC16A8, SPDYE16, C10orf88, ATPSCKMT, RGPD4, MISP3, RPP21, SNRPE, RC3H2, SIGLEC1, MALSU1, OTULIN, SAP25, HSPE1-MOB4, C20orf141, RPL18A, RAB14, RPL7, PIEZO1, RASGRP2, LOC102724334, ACR, SEC14L6, OOEP, TP53TG3, NIBAN3, SLC35B1, RORA, INSIG2, SWI5, PFN1, RPS27A, TMEM147, RBFOX3, PUS3, EFCAB5, TP53TG3B, ABCA1, RAX2, COX6B1, POTEH, KLF1, RIT1, TUBA8, TCEAL8, FKTN, F2RL3, KANSL1L, SOCS7, TTLL1, CCM2L, PSME2, CMC4, H2AC7, POU5F1B, RPL22L1, IKZF3, NEDD4L, PGRMC2, TLCD4-RWDD3, ZNF563, ICAM4, FAM236D, LRRC69, ACSS1, PPY, DIPK1A, NLK, CGB5, PROB1, BRICD5, GDA, HAS1, PTCHD1, LRRC37B, UBLCP1, TSPY2, CBX4, XAGE5, TAGAP, RAB18, APOBEC3G, ABCG1, CAPS, RCAN1, CEACAM16, NDUFB1, FAM86B2, GGTLC3, SLC25A52, MYL5, MID1IP1, GTF2A2, ACBD3, TTC36, ZNF653, CGB1, DMKN, PARD6G, LAMTOR1, POLE2, C4orf33, RPL39L, EBF1, NRL, REC8, RASSF3, SEM1, RNF152, RTN2, NALF2, COX4I2, VGF, CIMAP1D, APOBEC3D, SPDYE6, FAM47C, ARMCX4, POTEG, ZNF143, KCNG1, ITIH6, TYW3, IFT43, DRC2, KLF2, GDAP2, TMED6, GAGE12C, CCDC175, RIMBP3B, ZBTB18, RASL10A, CZIB, F8A3, IRF2BPL, MED7, TCEAL3, CA11, LILRB2, EXOSC1, CENPW, CBARP, ITGB2, KHDC1L, RPS15A, SOX18, ORMDL1, DCPH1, FAM236B, ABHD16B, TSPY10, NDUFB4, SPAG1, C5orf34, IGFBP7, PLCG1, COX17, BOLA2B, CHST7, CEACAM21, MAPDA, PTS, PDSS1, APOBEC3C, SF3B6, SLC38A5, HPF1, CLDN9, COPS9, GK3, RAB22A, SPACA6, MYL9, PRELP, SNRNP25, UQCC5, HAS2, SEC61G, SPATA25, SVIP, MRPL33, NKX6-1
Column: pbio.3001682.s004.xlsx-deseq_TypeRvsE5_dn-Ensembl_Gene_ID
Caption: **S4 Data**  All differentially regulated genes/TEs identified in this study.(XLSX)  Click here for additional data file

Paper: PMC9246109 (part 4 of 9)
